Gene lists read by software from the paper's tables and supplementary files (Rummagene). Names were converted to human gene symbols, whatever the organism studied; row order is not kept.

Genes (13): CPEB4, FMR1, NPM1, DIAPH3, ARHGAP24, MAP2K1, ADAR, NES, HDAC5, APBA3, SMAD4, SNUPN, CDC7
Column: mbc-29-2037.nxml--Unnamed_0

Paper: PMC6232958
